Paper: PMC10080898
Gene lists read by software from the paper's tables and supplementary files (Rummagene). Names were converted to human gene symbols, whatever the organism studied; row order is not kept.

Column: 40104_2023_851_MOESM1_ESM.docx-4-Genes
Caption: and Use Committee of Northeast Agricultural University Institutional Animal Care and Use Committee (NEAU- [20**1**)  Additional file 1: Table S1. Composition and the nutrient levels of the diets (%, as-fed basis unless otherwise stated). Table S2. Antibody dilution ratio. Table S3. Composition of qRT-PCR system. Table S4. Program settings of qRT-PCR. Table S5. Primers used for real-time PCR. Table S6. Effects of RES supplementation on Alpha diversity of fecal microbiota in OSO challenged weaned piglets. Table S7. Pearson correlation analyses between key genera and growth performance, nutrient apparent digestibility, intestinal histomorphology, antioxygenic properties, inflammatory cytokines, intestinal enzymatic activities and SCAFs
Genes (14): IL10 CD36 IL6 FFAR3 FABP1 SOD2 IL22 NFKB1 IL17A FABP4 FFAR2 GAPDH TJP1 GPX1
